Paper: PMC13794969
Source: Rummagene, which extracts columns of genes from supplementary tables. Genes are given as human symbols even where the study used another organism, and not in the table's order.

Column: IPGS_A_2752194_SM0151.docx-0-Relevant_Gene_s
Genes (24): VKORC1 CYP2C19 ABCG2 TPMT HLA-B POLG F5 CYP2C9 UGT1A6 CYP4F2 DPYD G6PD RARG HLA-A SLC28A3 OTC CYP2B6 UGT1A1 CYP2D6 BRD2 CYP3A4 CYP3A5 NUDT15 SLCO1B1
